Paper: PMC11150628
Source: Rummagene, which extracts columns of genes from supplementary tables. Genes are given as human symbols even where the study used another organism, and not in the table's order.

Column: Table2.DOCX-0-TCGA_gene_symbol
Genes (103): CLDN23, CDH24, ITGA3, CLDN8, ITGB5, CDH10, DSC2, CDH22, DSG4, JAM2, FLNB, CLDN24, CLDN15, CDH3, ITGB7, CDH5, ITGAE, DSP, ITGB8, CDH9, CLDN7, ITGA9, CDH4, PTK2, DSG3, ITGAV, CDH13, CDH11, CDH2, CLDN4, ITGA10, ITGA1, CTNNA3, CDH17, CDH8, ITGAM, CLDN2, DSC1, CDH23, DSG2, CDH19, CLDN34, PLEC, CLDN18, ITGA11, ITGA8, ITGA2, CLDN16, CDH20, PKP3, CTNND2, ITGA6, VCL, CLDN22, PKP4, CTNND1, CLDN3, DSG1, CLDN10, CLDN9, CLDN1, CDH1, ITGA7, TJP2, PXN, ITGB1, PKP1, TJP1, ITGAL, CDH7, FLNC, CTNNB1, CDH12, DST, ITGB4, ITGA5, TJP3, CDH15, FLNA, JAM3, PKP2, DSC3, CLDN14, ITGAX, ITGAD, CTNNA1, JUP, CLDN6, CLDN25, CLDN17, CDH18, CLDN19, CLDN12, ITGA2B, CDH26, ITGB3, CTNNA2, ITGA4, CLDN20, CDH6, ITGB2, CDH16, CLDN5

Column: Table4.DOCX-0-Genes
Genes (15): CLDN6, ITGA11, CTNND2, CDH24, CLDN12, ITGB4, CDH17, ITGA2, ITGA8, CLDN18, CDH15, GAPDH, DSG2, ITGAL, PKP3
